Paper: PMC12059086
Gene lists read by software from the paper's tables and supplementary files (Rummagene). Names were converted to human gene symbols, whatever the organism studied; row order is not kept.

Column: 41698_2025_Article_925.nxml-Table_2-Germline_gene_P_LP
Genes (30): ABRAXAS1 APC ATM BARD1 BLM BRCA1 BRCA2 CHEK2 ERCC3 FANCA FANCC FH LZTR1 MITF MLH1 MSH3 MSH6 MUTYH NBN NF1 NTHL1 PALB2 PMS2 RAD51B RAD51C RTEL1 SDHC TMEM127 TP53 YAP1

Column: 41698_2025_925_MOESM1_ESM.pdf-0-GERMLINE_MSK-
Genes (40): ALK APC ATM BAP1 BARD1 BLM BMPR1A BRCA1 BRCA2 BRIP1 CDC73 CDH1 CDK4 CDKN2A CEBPA CHEK2 CTR9 DICER1 EGFR EPCAM ERBB2 ERCC3 ETV6 FANCA FANCC FH FLCN GATA2 GREM1 HOXB13 HRAS KIT KRAS LZTR1 MAX MEN1 MET MITF MLH1 MSH2

Column: 41698_2025_925_MOESM1_ESM.pdf-0-GERMLINE_MSK-_1
Genes (40): ABRAXAS1 ALK APC ATM BAP1 BARD1 BLM BMPR1A BRCA1 BRCA2 BRIP1 CDC73 CDH1 CDK4 CDKN2A CEBPA CHEK2 DICER1 EGFR EPCAM ERBB2 ERCC3 ETV6 FANCA FANCC FH FLCN GATA2 HOXB13 HRAS KIT KRAS MAX MEN1 MET MITF MLH1 MRE11 MSH2 MSH3

Column: 41698_2025_925_MOESM1_ESM.pdf-0-GERMLINE_MSK-_2
Genes (40): ABRAXAS1 ALK APC ATM BAP1 BARD1 BLM BMPR1A BRCA1 BRCA2 BRIP1 CDH1 CDK4 CDKN2A CHEK2 DICER1 EGFR EPCAM FH FLCN GATA2 HRAS JAK2 KIT KRAS MAX MEN1 MET MITF MLH1 MRE11 MSH2 MSH6 MUTYH NBN NF1 NF2 NRAS PALB2 PAX5

Column: 41698_2025_925_MOESM1_ESM.pdf-1-MSH6
Genes (42): MUTYH NBN NF1 NF2 NRAS NTHL1 PALB2 PAX5 PDGFRA PHOX2B PMS2 POLD1 POLE PTCH1 PTEN RAD51 RAD51B RAD51C RAD51D RB1 RECQL REST RET RTEL1 RUNX1 SDHA SDHAF2 SDHB SDHC SDHD SMAD3 SMAD4 SMARCA4 SMARCB1 SMARCE1 STK11 SUFU TERT TGFBR1 TGFBR2 TMEM127 TP53

Column: 41698_2025_925_MOESM1_ESM.pdf-1-MUTYH
Genes (42): NBN NF1 NF2 NRAS NTHL1 PALB2 PAX5 PDGFRA PHOX2B PMS2 POLD1 POLE PTCH1 PTEN RAD50 RAD51 RAD51B RAD51C RAD51D RB1 RECQL RECQL4 RET RTEL1 RUNX1 SDHA SDHAF2 SDHB SDHC SDHD SMAD3 SMAD4 SMARCA4 SMARCB1 STK11 SUFU TERT TGFBR1 TGFBR2 TMEM127 TP53 TSC1

Column: 41698_2025_925_MOESM1_ESM.pdf-1-PHOX2B
Genes (34): PMS2 POLE PTCH1 PTEN RAD50 RAD51 RAD51B RAD51C RAD51D RB1 RECQL4 RET RTEL1 RUNX1 SDHA SDHAF2 SDHB SDHC SDHD SMAD3 SMAD4 SMARCA4 SMARCB1 STK11 SUFU TERT TGFBR1 TGFBR2 TMEM127 TP53 TSC1 TSC2 VHL WT1

Column: 41698_2025_925_MOESM1_ESM.pdf-3-Gene
Genes (28): ABRAXAS1 APC ATM BARD1 BLM BRCA1 BRCA2 CHEK2 ERCC3 FANCA FANCC FH LZTR1 MITF MLH1 MSH6 MUTYH NBN NF1 PALB2 PMS2 RAD51B RAD51C RTEL1 SDHC TMEM127 TP53 YAP1

Column: 41698_2025_925_MOESM1_ESM.pdf-87-Unnamed_0
Genes (6): ARID1A ATM CRLF2 FGFR4 TERT TP53
